Paper: PMC12428049
Source: Rummagene, which extracts columns of genes from supplementary tables. Genes are given as human symbols even where the study used another organism, and not in the table's order.

Column: ijms-26-08216.nxml-Table_2-Genes
Genes (37): ABCB8, ALDH3A2, ATAD3A, ATAD3B, BBC3, CHCHD6, DLAT, ELAC2, ERAL1, FASTK, GLS, GPX4, HSPA9, IDH2, IMMT, LETM1, LIG3, LONP1, MTCH1, MTHFD1L, MTX1, NBR1, NOA1, NSUN2, OGG1, OXR1, PDHX, PNKD, PTCD1, PUS1, SCO1, SPHK2, SPIRE1, SUPV3L1, TIMM44, TOMM40, TOMM70
